Gene lists read by software from the paper's tables and supplementary files (Rummagene). Names were converted to human gene symbols, whatever the organism studied; row order is not kept.

Genes (45): ATXN3, ATXN3L, BAP1, BRCC3, COPS5, CYLD, JOSD1, JOSD2, MINDY1, MINDY2, MINDY3, MINDY4, MINDY4B, MYSM1, OTUB1, OTUB2, OTUD1, OTUD3, OTUD5, PSMD14, STAMBP, STAMBPL1, TNFAIP3, UCHL1, UCHL3, UCHL5, USP1, USP10, USP12, USP14, USP19, USP21, USP25, USP28, USP32, USP37, USP4, USP46, USP47, USP5, USP7, USP8, USP9X, YOD1, ZUP1
Column: main.nxml--DUB

Paper: PMC8424594
